Paper: PMC12868630
Gene lists read by software from the paper's tables and supplementary files (Rummagene). Names were converted to human gene symbols, whatever the organism studied; row order is not kept.

Column: 41392_2025_2553_MOESM5_ESM.xlsx-Suplementary_Table_S3-Supplementary_Table_S3_The_sequences_of_primers_for_Q-PCR
Genes (12): ICAM1 CXCL10 NFKBIA CXCL2 CXCL5 IL6 CXCL3 VCAM1 GAPDH CXCL8 TNFAIP3 CXCL1

Column: 41392_2025_2553_MOESM7_ESM.xlsx-Supplementary_Table_S5-Supplementary_Table_S5_Differentially_expressed_genes_DEGs_in_c-di-GMP_treated_group_v_s_control_group
Genes (68): CCR10 ANKRD35 CSF3 SDCCAG8 E2F2 ZC3H12A H3C1 COXFA4L3 GFUS GPC5 PSMC4 LCN2 CYP3A5 PAPLN TMSB15B CXCL3 RRN3 CXCL8 IL36R CSF2 ADGRA2 MARVELD2 H2AC11 IRAG1 ADRB1 GRAP2 GRK7 ASMTL ZNF100 CCDC85A CXCL2 TAFA3 CXCL1 C8G TAF15 IL6 ALPP HRAS ANG INHBE C1QTNF1 CXCL10 SAA2 KCNN3 U2AF1 CCL20 KLRC4 TBCE CEBPD IL1B MAGED4 PTPRK GBP5 KCNC3 NTM CGB8 RTP4 MUC5AC SLC1A4 MOAP1 ID3 GPHRB NPIPA7 BCO2 DNAJA3 CXCL5 FAXC SKA1
